Paper: PMC12646536
Source: Rummagene, which extracts columns of genes from supplementary tables. Genes are given as human symbols even where the study used another organism, and not in the table's order.

Column: main.nxml-Table_3-Gene_name
Genes (10): B2M, VCAM1, BDNF, HP, GDF11, BGLAP, CCL11, CCL2, TIMP2, CCL19

Column: main.nxml-Table_4-Unnamed_0
Genes (8): CCL2, VCAM1, B2M, TIMP2, GDF11, CCL19, BGLAP, CSF2

Column: mmc2.docx-0-Gene_name
Genes (14): BGLAP, TIMP2, HP, CCL19, NAMPT, VCAM1, CDH13, BDNF, OXT, GDF11, APLN, CCL11, MANF, B2M

Column: mmc2.docx-3-Gene_name
Genes (8): GDF11, CCL2, CCL11, B2M, BGLAP, VCAM1, TIMP2, CCL19

Column: mmc2.docx-4-Protein
Genes (7): CCL2, GDF11, CCL19, VCAM1, B2M, TIMP2, BGLAP

Column: mmc2.docx-15-protPRS
Genes (11): B2M, BDNF, TIMP2, CCL19, GDF11, BGLAP, KL, CCL2, VCAM1, HP, CSF2

Column: mmc2.docx-16-ensembl_gene_name
Genes (23): THRB, MAN1A1, CEP128, GPR137B, DHX38, DLG2, RNF217, FGF9, DGKB, HGFAC, SLC7A14, USP3, MSR1, STAB1, ACO1, KCNK13, APOE, SORCS3, EXOC2, BOC, GAS7, CAPN13, ARPP19

Column: mmc2.docx-16-HGNC_symbol
Genes (24): HGFAC, ARPP19, USP3, MSR1, CEP128, BOC, SORCS3, DHX38, CAPN13, SLC7A14, FGF9, GPR137B, TRIM31, MAN1A1, DGKB, STAB1, EXOC2, THRB, APOE, GAS7, RNF217, ACO1, DLG2, KCNK13

Column: mmc2.docx-17-ensembl_gene_name; mmc2.docx-17-HGNC_symbol
Genes (27): LYNX1, MB21D2, TXNDC8, PAX5, CACNB3, ARHGEF3, TMEM178B, CUX1, SLIT3, MS4A10, DNER, NOS1AP, TLR9, LUZP2, RTN4RL1, ZSWIM9, IQCF1, NLRP5, CRPPA, VSIG10, SGSM1, SND1, HCN1, RFT1, MTBP, DCHS2, ANXA5
